Gene lists read by software from the paper's tables and supplementary files (Rummagene). Names were converted to human gene symbols, whatever the organism studied; row order is not kept.

Genes (5): GAPDH, IL10, IL17A, IL2, IL4
Column: DataSheet_1.docx-1-Name

Paper: PMC11260627
